Gene lists read by software from the paper's tables and supplementary files (Rummagene). Names were converted to human gene symbols, whatever the organism studied; row order is not kept.

Genes (63): TRIM5, EXOC2, GABRR1, SPINK14, LGI1, PDSS1, MINPP1, ERICH1, GABBR2, SLC15A5, CNOT1, SMAD1, NME7, TMEM192, PKHD1, P3H2, DAB1, TMEM41B, CSMD1, SLC12A8, TANC1, MYO5B, WWOX, SCAPER, IQCJ-SCHIP1, PADI4, LHFPL6, CHODL, ACACA, PPP1R1C, TJP2, PLPP4, PDLIM3, CNTNAP4, MSI2, CIMIP6, DNAJC24, PC, REV1, SLC25A18, LRMDA, ZNF490, GBP3, NXN, C4BPA, GALNTL6, LTBP1, PCCB, NDST4, TGFBR3, FAM149A, ZNF57, ETV6, THSD4, NALCN, CPNE4, CNTNAP2, TDRD5, SCAP, GDAP1, CCSER1, EYS, DOCK5
Column: CAM4-6-1220-s004.docx-0-Gene; CAM4-6-1220-s004.docx-1-Gene
Caption: baseline variables in Cox PH regression models using the coxph function in R (Data **S4**)  Data S4. Summary of statistical analyses  Click here for additional data file

Genes (76): SCAPER, LCE3B, MSI2, TGFBR3, SLC15A5, CIMIP6, ETV6, WWOX, LCE3C, CNOT1, DYNC2I2, PDSS1, TDRD5, C4BPA, REV1, STEAP2, PC, FILIP1L, MINPP1, PCCB, ZNF57, LTBP1, MLIP, PLPP4, CNTNAP4, GDAP1, NXN, SNRNP27, PPP1R1C, CHST9, ERICH1, SPINK14, SLC25A18, EYS, LGI1, GABRR1, MXD1, TJP2, ZNF490, GALNTL6, LHFPL6, EXOC2, SLC12A8, TMEM41B, CCSER1, HSF2BP, CHODL, TRIM5, RNF144B, LRMDA, DNAJC24, IQCJ-SCHIP1, GBP3, NME7, CPNE4, GABBR2, DAB1, PDLIM3, DOCK5, PADI4, MYO5B, NDST4, TMEM192, NALCN, TANC1, SMAD1, PKHD1, CNTNAP2, P3H2, OSBPL10, SCAP, FAM149A, THSD4, ACACA, CMSS1, CSMD1
Column: CAM4-6-1220-s003.docx-0-Gene
Caption: the reference group. Information related to these CNVs/INDELs and genes are shown in Data **S3**  Data S3. Information on the 106 INDELs/CNVs  Click here for additional data file

Genes (74): SPINK14, PC, CPNE4, TGFBR3, CCSER1, HSF2BP, RNF144B, PDLIM3, ZNF57, REV1, LRMDA, MINPP1, PKHD1, PPP1R1C, TJP2, DYNC2I2, MSI2, C4BPA, SLC12A8, DOCK5, DNAJC24, MXD1, EXOC2, GBP3, TRIM5, CHODL, EYS, CNTNAP2, LGI1, NME7, SMAD1, GABBR2, NALCN, GALNTL6, PCCB, CNTNAP4, CSMD1, PLPP4, SLC25A18, LCE3B, CHST9, TMEM192, MLIP, MYO5B, DAB1, GABRR1, PADI4, LCE3C, CIMIP6, SCAPER, PDSS1, TANC1, TDRD5, WWOX, P3H2, CNOT1, CMSS1, SNRNP27, SLC15A5, SCAP, THSD4, ETV6, LHFPL6, FAM149A, GDAP1, OSBPL10, TMEM41B, FILIP1L, STEAP2, LTBP1, ERICH1, ZNF490, NDST4, NXN
Column: CAM4-6-1220-s003.docx-0-Ensembl_ID
Caption: the reference group. Information related to these CNVs/INDELs and genes are shown in Data **S3**  Data S3. Information on the 106 INDELs/CNVs  Click here for additional data file

Paper: PMC5463068
